Paper: PMC9496148
Source: Rummagene, which extracts columns of genes from supplementary tables. Genes are given as human symbols even where the study used another organism, and not in the table's order.

Column: biomedicines-10-02221.nxml--Protein
Caption: of the 21 genes within both the ahl3/2 and ahl10 regions, as listed in **Table 1**  Amino acid substitutions that allow for potential phenotypic differences between B6 and MSM strains within B6.MSM-ahl3/2 and B6.MSM-ahl10 congenic regionsB6FBXL17TMEM232TXNDC2ANKRD12DDX11MTCL1PTPRMLAMA1ARHGAP28TMEM200CEPB41L3ASXL2ADCY3CENPOGM17541FAM228AWDCPATAD2BAPOBMATN3
Genes (19): ADCY3, ANKRD12, APOB, ARHGAP28, ASXL2, ATAD2B, CENPO, DDX11, EPB41L3, FAM228A, FBXL17, LAMA1, MATN3, MTCL1, PTPRM, TMEM200C, TMEM232, TXNDC2, WDCP
